Paper: PMC9397610
Gene lists read by software from the paper's tables and supplementary files (Rummagene). Names were converted to human gene symbols, whatever the organism studied; row order is not kept.

Column: can-21-0371_supplementary_table_1_suppst1.xlsx-Supplementary_Table_1-Unnamed_7
Caption: L1 retrotransposition evens identified by TraFiC analysis in A34 in the current study  Click here for additional data file
Genes (12): RPH3A ASIC2 MTHFS PNISR TMEFF2 ATP10A SEMA6D JADE1 SLC30A8 SPOCK3 KAZN GRID2
